Gene lists read by software from the paper's tables and supplementary files (Rummagene). Names were converted to human gene symbols, whatever the organism studied; row order is not kept.

Genes (272): DHTKD1, HADH, DPY19L1, PARD3B, TRAM2, CTSA, SFXN2, MPP2, LRATD1, FADS2, RRM1, RPA3, GRK6, CCDC159, NBPF20, IL1RAP, CEP97, OLFM2, NUP155, DNAJC30, GMNN, SCCPDH, RMI1, INTS7, FILIP1L, KYNU, FANCC, RAB27B, TGFBR2, LYAR, CARD8, SYCP2, SRM, GRAMD2B, FBXO17, NUP160, GAS6, IMPA2, HES1, FANCG, NUP107, HYOU1, GPC6, PABPC1L, CRIM1, MMS22L, ATP5MC1, MISP3, TTLL1, G2E3, CHAF1B, IGF1R, CYFIP2, KLF6, THRB, GEMIN2, ZNF469, BBC3, FMO4, ATG4A, TEPSIN, POLA2, CRISP3, TPK1, SLC39A8, SLC17A5, MOCS1, B4GALNT1, MZT2B, KRT80, SAPCD2, SPECC1, RPSA, BBOF1, CSRNP1, TMEM150A, PXMP4, GSTCD, EPS15L1, GRB10, KCTD9, AP1S2, CCNG1, TAF15, DUSP3, VARS1, PFAS, USP2, F12, HPRT1, ZNF396, TRIM16, RAD51C, ABCB7, SKP2, LYNX1, EXOSC2, IQSEC2, FIGNL1, TRIM24, PPL, SINHCAF, MANF, QPCTL, NXPH4, DDX39A, CISH, POLA1, DNMT1, FANK1, LRIG1, PRR36, GSTM4, ZNF484, DHFR, DRAM1, BCL2L12, AHRR, MCM3, PLCH1, MCM4, MCM5, WDR3, METTL4, CEP70, PDLIM1, BCL2L1, BICDL1, SPIRE2, PDIA4, TUBB, ZBTB9, PROSER2, PLPP2, ZNF280C, PARPBP, NEU3, CEP78, RBMS1, CENPO, PRDX4, BTG1, SNRPA, NEURL1B, C1QBP, TLR5, SLC16A3, POLD1, GOLGA8A, RTTN, ANXA3, ARHGAP33, ZNF337, TIFA, TAP2, TP53, ASAP1, RANBP1, POLD2, UHRF1, HSPA1A, ANP32B, MAP4K4, TACSTD2, WASHC2C, RPS2, HAUS5, CEACAM6, COA1, ARHGAP18, MYO19, FBL, LHX1, DCK, RHBDF1, CHRNA5, PSIP1, F8A1, PAQR4, TMC4, IFT56, SIPA1L2, KLHL2, MYL12A, UCK2, NTAQ1, MCM6, SMYD2, MB21D2, MBD2, MTCL1, ATP1B1, SLC25A12, SH3YL1, POLD3, CMC2, MGAT4A, KBTBD6, FKBP5, ECI1, FAT1, PVRIG, VKORC1, SYTL2, NUDCD2, TUBA1C, EZH2, SCX, COQ3, PALLD, CLDN9, PEMT, HSPA1B, TGIF2, CPAP, EYA2, RFC5, SOX9, CDCA4, PUS7L, CCDC77, HLA-A, GLA, RNF144B, ANKS1B, FNDC3A, ZDHHC7, DERA, HMGB1, GPRC5A, RNF125, SORD, MCUB, KLHL5, LMNB2, BLNK, TMEM45B, NDC1, UNC13D, LMO7, MTHFD1, NASP, PLCXD1, RAMAC, EPAS1, CCDC74A, POLR1E, POLR1H, YPEL5, CBX5, EPS8L2, LIMCH1, CACNG4, LMCD1, DCPS, TSPAN1, RNF24, CAMK2B, WWOX, CSRP1, TNFRSF21, MFAP3L, KREMEN2, JUNB, CD320, MYH9, STARD5, JAG1, EPB41L4A, KRT81, NACC2, ALDOC
Column: 13058_2020_1318_MOESM1_ESM.xlsx-Table_S4_Gene_Set-Table_S4_Differential_genes_induced_by_combination_therapy_NVP-CGM097_fulvestrant_versus_vehicle_0_01_DMSO
Caption: fulvestrant, we quantified the transcriptional profile of MCF-7 cells after 48 h treatment with 0.0**1**  Additional file 1: Table S1. Differential expression analysis of MCF7 cell lines following 48 hours treatment with NVP-CGM097 versus vehicle (0.01% DMSO). Table S2: Differential expression analysis of MCF7 cell lines following 48 hours treatment with Fulvestrant versus vehicle (0.01% DMSO). Table S3. Differential expression analysis of MCF7 cell lines following 48 hours treatment with combination therapy (NVP-CGM097 + fulvestrant) versus vehicle (0.01% DMSO). Table S4. Differential genes induced by combination therapy (NVP-CGM097 + fulvestrant) versus vehicle (0.01% DMSO). Table S5. KEGG PATHWAY enrichment analysis of differentially expressed genes following treatment with combination of NVP-CGM097 and fulvestrant versus vehicle (0.01% DMSO). Table S6. Combination effect quantified for all genes following treatment with NVP-CGM097, fulvestrant and combination across cell lines. Table S7. Differential expression analysis of the PDX breast cancer model treated with NVP-CGM097 versus vehicle. Table S8. Differential expression analysis of the PDX breast cancer model treated with fulvestrant versus vehicle. Table S9. Differential expression analysis of the PDX breast cancer model treated with combination therapy versus vehicle. Table S10. Gene set enrichment analysis of DE genes induced by NVP-CGM097 in MCF-7 cell lines. Table S11. Gene set enrichment analysis of DE genes induced by fulvestrant in MCF-7 cell lines. Table S12. Gene set enrichment analysis of DE genes induced by combination therapy in MCF-7 cell lines. Table S13. Gene set enrichment analysis of DE genes induced by NVP-CGM097 in the PDX treated model. Table S14. Gene set enrichment analysis of DE genes induced by fulvestrant in the PDX treated model. Table S15. Gene set enrichment analysis of DE genes induced by combination therapy in the PDX treated model. Table S16. Combination effect quantified for all genes following treatment with NVP-CGM097, fulvestrant and combination in the PDX model. Table S17. Differential expression analysis of MCF7 cell lines following 48 hours treatment with NVP-CGM097 versus vehicle (0.01% DMSO). Table S18. Differential expression analysis of MCF7 cell lines following 48 hours treatment with palbociclib versus vehicle (0.01% DMSO). Table S19. Differential expression analysis of MCF7 cell lines following 48 hours treatment with combination therapy (NVP-CGM097 + palbociclib) versus vehicle (0.01% DMSO). Table S20. Combination effect quantified for all genes following treatment with NVP-CGM097, palbociclib and combination across cell lines

Paper: PMC7425060
